Paper: PMC7982650 (part 4 of 45)
Source: Rummagene, which extracts columns of genes from supplementary tables. Genes are given as human symbols even where the study used another organism, and not in the table's order.

Column: Data_Sheet_2.xlsx-Table_S4-Unnamed_5
Caption: (Ishigaki et al., 2020). The details of the two GWAS data are provided in **Supplementary Table 1**  Click here for additional data file
Genes (1772): ABCA1, ABHD5, ABI3, ABL2, ABR, ABRACL, ABTB3, ACER3, ACOD1, ACP3, ACRBP, ACSL1, ACSL3, ACTB, ACTR2, ACTR3, ACTRT3, ADA, ADA2, ADAD2, ADAM10, ADAM17, ADAM8, ADAP1, ADAP2, ADCY3, ADCY7, ADGRB1, ADGRE1, ADGRE2, ADGRE3, ADGRE5, ADGRF3, ADM, ADNP2, ADORA2B, ADPGK, ADPRH, AGFG1, AGRP, AGTPBP1, AGTRAP, AHR, AIF1, AKIRIN2, ALDH3B1, ALDOA, ALOX15B, ALOX5, ALOX5AP, ALPK1, AMPD2, AMPD3, AMPH, ANKRD22, ANKRD33B, ANKRD37, ANKRD44, ANXA1, ANXA2, ANXA5, ANXA8, AOAH, AP2S1, APAF1, APBB1IP, APH1B, APOBEC3A, APOBEC3B, APOBEC3C, APOBR, APOL4, AQP9, ARAP1, ARAP2, AREG, ARFGAP3, ARHGAP18, ARHGAP22, ARHGAP26, ARHGAP27, ARHGAP30, ARHGAP45, ARHGDIB, ARHGEF2, ARID3A, ARID5A, ARL11, ARL4A, ARL5B, ARL8B, ARLN, ARMH1, ARPC1B, ARPC2, ARPC3, ARPC4, ARPC5, ARRB1, ARRB2, ARRDC5, ASAH1, ASCL2, ASPHD2, ATG16L2, ATG3, ATG7, ATOSB, ATP13A3, ATP1B3, ATP2B1, ATP6V0C, ATP6V0D1, ATP6V1A, ATP6V1B2, ATP6V1C1, ATP6V1F, ATP6V1G1, ATP6V1H, ATP8B4, AVPI1, AZI2, AZIN1, AZU1, B2M, B3GALT4, B3GNT5, B4GALT1, B4GALT5, BACH1, BAG3, BASP1, BATF3, BAZ1A, BCAS2, BCAT1, BCL10, BCL11A, BCL2, BCL2A1, BCL2L14, BCL3, BEND3, BEND6, BEST1, BHLHE40, BID, BIN2, BIRC3, BLM, BLOC1S2, BLOC1S6, BLVRA, BMAL2, BMF, BNIP2, BNIP3L, BNIPL, BPIFB2, BRI3, BST1, BTAF1, BTBD19, BTG1, BZW1, C10orf95, C11orf21, C17orf107, C19orf38, C19orf84, C1QC, C1QTNF9B, C1orf162, C1orf56, C3AR1, C4orf46, C5AR1, C5AR2, C7orf33, C9orf72, CA2, CABCOCO1, CACNA1G, CACNA2D3, CACNA2D4, CACYBP, CALHM6, CALY, CAMK1, CAMK1D, CAMKK1, CAMTA2, CAP1, CAPG, CAPZA1, CARD16, CARD19, CARD8, CARD9, CASKIN1, CASP1, CASP4, CASP5, CATIP, CATSPER1, CBFA2T3, CBL, CCDC39, CCDC69, CCDC88A, CCL17, CCL2, CCL20, CCL22, CCL23, CCL26, CCL3, CCL3L3, CCL4, CCL4L2, CCL7, CCL8, CCNA1, CCNH, CCNI, CCR1, CCR2, CCR5, CCRL2, CD101, CD14, CD163, CD180, CD1A, CD1B, CD1C, CD1D, CD1E, CD207, CD22, CD244, CD274, CD300A, CD300C, CD300E, CD300LB, CD300LF, CD302, CD33, CD37, CD4, CD44, CD48, CD52, CD53, CD55, CD58, CD68, CD72, CD74, CD80, CD83, CD84, CD86, CD93, CDA, CDC42, CDC42EP2, CDC42EP3, CDC42SE1, CDCA4, CDCP1, CDH23, CDH9, CDK2AP1, CDKN1A, CEACAM21, CEACAM3, CEACAM4, CEBPB, CEBPE, CELA1, CELF2, CEP15, CEP170, CFAP119, CFD, CFL1, CFLAR, CGAS, CH25H, CHD1, CHGB, CHIC2, CHMP1B, CHMP4B, CHORDC1, CHRNA10, CHRNE, CHST11, CHST15, CIITA, CIMAP1B, CITED4, CKLF, CKM, CKS2, CLCF1, CLCN1, CLEC10A, CLEC12A, CLEC2B, CLEC4A, CLEC4D, CLEC4E, CLEC4F, CLEC5A, CLEC6A, CLEC7A, CLIC1, CLIP4, CLK1, CLN8, CMIP, CMTM2, CMTM3, CMTM6, CMTM7, CNEP1R1, CNN2, CNPY3, CNTRL, COL8A2, COMMD6, COQ2, CORO1A, CORO1C, CORO7, COTL1, COXFA4L3, CPA3, CPM, CPPED1, CPVL, CR1, CRCT1, CREB5, CREBL2, CRYAB, CRYBA4, CSF1R, CSF2RB, CSF3, CSF3R, CSGALNACT2, CSK, CSRNP1, CST3, CST6, CST9L, CSTA, CSTB, CTBP2, CTNNB1, CTRC, CTSB, CTSC, CTSH, CTSL, CTSS, CTSZ, CUX1, CX3CR1, CXCL1, CXCL10, CXCL11, CXCL16, CXCL2, CXCL3, CXCL8, CXCL9, CXCR5, CYB5D1, CYB5R4, CYBA, CYLD, CYP1B1, CYP27B1, CYP2S1, CYRIA, CYRIB, CYSLTR2, CYTH1, CYTH4, CYTIP, DAND5, DAPK1, DAPP1, DBNDD2, DBNL, DCK, DCLRE1B, DCP2, DCSTAMP, DCUN1D3, DDHD1, DDX21, DDX4, DDX60L, DEDD2, DEFA3, DENND1A, DENND1C, DENND3, DENND4A, DENND5A, DENND6B, DGKD, DHRS9, DICER1, DISC1, DLEU7, DLG4, DLGAP3, DLX1, DLX2, DMXL2, DNAAF1, DNAH17, DNAJA1, DNAJA4, DNAJB1, DNAJB4, DNAJB6, DNER, DNMBP, DNTTIP2, DOCK10, DOCK2, DOCK5, DOCK8, DOK2, DOK3, DOT1L, DPEP2, DPYD, DPYSL2, DRAM1, DRAM2, DRAXIN, DSE, DUSP1, DUSP18, DUSP2, DUSP5, DUSP6, DUSP7, DYNLT5, DZIP1L, E2F3, E2F7, EAF1, EAF2, EBI3, EDC4, EEF1G, EEIG2, EFHD2, EGR3, EGR4, EHBP1L1, EHD1, EIF1B, EIF2AK3, EIF3M, EIF4A1, EIF4A3, EIF4E, EIF4E3, ELAVL3, EMILIN2, EMP3, ENGASE, ENO2, ENTHD1, ENTPD1, EPB41L3, EPG5, EPOP, EPSTI1, ERCC1, EREG, ERICH1, ERO1A, ESPL1, ETF1, ETS2, ETV3, ETV6, EVI2A, EVI2B, F13A1, F3, FABP5, FAM110A, FAM117B, FAM124A, FAR1, FAR2, FBP1, FCAR, FCER1A, FCER1G, FCER2, FCGR1A, FCGR2A, FCGR2B, FCGR3A, FCGR3B, FCHO1, FCHSD2, FCN1, FEM1C, FER1L6, FERMT3, FES, FFAR2, FFAR3, FGD2, FGD3, FGD4, FGF4, FGL2, FGR, FHAD1, FIBCD1, FKBP15, FKBP4, FKBP5, FKBP6, FLCN, FLI1, FLII, FLT3, FLVCR2, FMN1, FMNL1, FMNL2, FNDC3B, FNIP2, FOLR3, FOSL1, FOSL2, FOXD1, FPR1, FPR2, FPR3, FRG1, FTH1, FUT4, FUT7, FXYD5, FYB1, FZD1, FZD2, G0S2, GAB2, GABARAP, GABARAPL1, GABBR1, GADD45B, GALNT3, GALNT6, GALNT7, GALR2, GAPT, GAS2L3, GAS7, GBGT1, GBP1, GBP2, GBP4, GBP5, GCA, GCH1, GDF9, GGA1, GHRL, GIMAP2, GIMAP4, GIT2, GJA3, GLIPR1, GLIPR2, GLRX, GM2A, GMFB, GMFG, GMIP, GNA13, GNA15, GNAI2, GNAI3, GNAQ, GNB4, GNGT2, GNS, GOLGA8N, GOLGA8Q, GOLGA8R, GPA33, GPAT3, GPBAR1, GPCPD1, GPD2, GPNMB, GPR132, GPR141, GPR157, GPR183, GPR35, GPR42, GPR65, GPR84, GPRC5A, GPSM3, GPX1, GRB2, GRK2, GRK3, GRK6, GRN, GSAP, GSTO1, GSTP1, GYS1, GZF1, H2AC16, H2AC19, H2AC25, H2BC18, H2BC26, H2BC9, H3-3A, H3-3B, H3-5, HACD4, HAMP, HAPLN3, HAPSTR1, HAS1, HAUS2, HAUS8, HAVCR2, HBEGF, HBM, HCAR2, HCAR3, HCK, HCLS1, HCST, HDAC4, HDAC9, HDC, HEATR4, HECA, HERC3, HES4, HIF1A, HIPK3, HK1, HK2, HK3, HLA-DMA, HLA-DMB, HLA-DOA, HLA-DPA1, HLA-DPB1, HLA-DQA1, HLA-DQA2, HLA-DQB1, HLA-DQB2, HLA-DRA, HLA-DRB1, HLA-DRB5, HMGB2, HMOX1, HNMT, HNRNPU, HOXA1, HOXA5, HOXA9, HPSE, HRH1, HRH2, HS3ST1, HSBP1, HSD3B1, HSP90AA1, HSPA1A, HSPA1B, HSPA1L, HSPA4L, HSPA6, HSPA8, HSPB1, HSPBAP1, HSPD1, HSPE1, HSPH1, HTR7, HTRA4, HVCN1, ICAM1, ICAM4, ICOSLG, IDO1, IDO2, IER3, IER5, IFI27L2, IFI30, IFI44, IFI44L, IFI6, IFIT2, IFIT3, IFITM10, IFITM2, IFNB1, IFNGR1, IFNGR2, IGFLR1, IGSF6, IKBKE, IKZF1, IL10, IL10RA, IL10RB, IL15, IL16, IL17RA, IL18, IL18BP, IL1A, IL1B, IL1R2, IL1RN, IL20, IL23A, IL24, IL27RA, IL4I1, IL6, IMPDH1, INAFM2, INHBA, IPMK, IQGAP1, IRAK2, IRAK3, IRF1, IRF5, IRF7, IRF8, IRS2, ISG15, ITGA4, ITGAL, ITGAM, ITGAX, ITGB2, ITGB8, ITLN1, ITPRIPL2, IVNS1ABP, JAK2, JAK3, JAML, JARID2, JDP2, JMJD1C, JOSD1, JPH4, JPT1, JUND, KBTBD11, KBTBD8, KCNA3, KCNAB2, KCNE1, KCNE3, KCNJ15, KCNJ2, KCNMA1, KCNMB1, KCNN4, KCNQ1, KCTD12, KDM1B, KDM2B, KDM6B, KDM7A, KIAA0513, KIAA0930, KIF21B, KLF11, KLF2, KLF4, KLF7, KLHDC7B, KLHL6, KLHL8, KMO, KNDC1, KRT13, KRT16, KRT5, KRT6A, KRT6B, KSR1, KYNU, L1TD1, LACC1, LACTB, LAIR1, LAMB3, LAMTOR3, LAMTOR4, LAP3, LAPTM5, LAT2, LATS2, LCP1, LCP2, LDLRAD3, LEP, LFNG, LGALS1, LGALS12, LGALS2, LGALS3, LGALS9, LHFPL2, LILRA1, LILRA2, LILRA5, LILRA6, LILRB1, LILRB2, LILRB3, LILRB4, LIMD2, LIMS1, LIPN, LITAF, LIX1, LKAAEAR1, LMOD3, LOC102724594, LOXL3, LPAR6, LPCAT1, LPCAT2, LPL, LPXN, LRRC25, LRRC75A, LRRFIP1, LRRK2, LSM6, LSP1, LST1, LTA4H, LTB4R, LY6E, LY75, LY86, LY96, LYL1, LYN, LYPD2, LYPD3, LYSET, LYSMD2, LYST, LYZ, M1AP, M6PR, MACROH2A1, MAD1L1, MAFB, MAFF, MALT1, MAML1, MAML2, MAML3, MANBA, MAP1LC3B, MAP1LC3B2, MAP2K1, MAP2K3, MAP3K1, MAP3K2, MAP3K3, MAP3K8, MAPK7, MAPKAPK3, MAPRE1, MARCKS, MARCO, MARVELD1, MAT2A, MB21D2, MBD2, MBNL1, MBOAT1, MBOAT7, MCEMP1, MCF2L2, MCL1, MCTP1, MCUB, MDFIC, ME2, MED12L, MEFV, MEGF9, MEIKIN, MELTF, METRNL, METTL21A, METTL22, METTL9, MFSD1, MFSD12, MFSD2A, MFSD2B, MGAT1, MICAL1, MIDN, MILR1, MIMS1, MIS18BP1, MITF, MLC1, MLKL, MMEL1, MMP10, MMP19, MN1, MNDA, MOB1A, MOB3A, MORC1, MPEG1, MPHOSPH6, MPO, MPP4, MRAS, MRC1, MRPL18, MRPS6, MS4A14, MS4A4A, MS4A6A, MS4A7, MSR1, MT2A, MTF1, MTHFD2, MTHFR, MTMR11, MTPN, MUC5AC, MUC5B, MUCL1, MX2, MXD1, MYB, MYD88, MYL11, MYLIP, MYO18A, MYO1F, MYO1G, MYO9B, MYOF, N4BP1, NAAA, NABP1, NACA2, NAF1, NAGA, NAGK, NAIP, NAMPT, NANS, NAP1L1, NAT1, NBEAL1, NBN, NBPF14, NBPF19, NBPF26, NCCRP1, NCF1, NCF2, NCF4, NCKAP1L, NCR3LG1, NDEL1, NDST3, NEGR1, NETO2, NEURL1, NFAM1, NFAT5, NFATC1, NFE2, NFE2L2, NFE2L3, NFIL3, NFKB1, NFKB2, NFKBIA, NFKBID, NFKBIE, NFKBIZ, NICOL1, NINJ1, NIPAL4, NKX2-8, NLRC4, NLRP12, NLRP3, NLRP4, NME8, NMI, NOAZFP, NOCT, NOD2, NOP10, NOTCH2, NPC2, NPFFR1, NPHS1, NPTX1, NR4A1, NR4A2, NR4A3, NRG1, NRGN, NRIP3, NRP2, NRROS, NSMAF, NT5DC4, NUDT1, NUDT16, NUMB, NUP214, NUP58, NUP93, NXF1, OAS1, OAS2, OASL, OAZ1, ODAD3, OGFRL1, OLIG1, OLIG2, OLR1, OMG, OPA3, OSCAR, OSM, OSTF1, OTUD1, OTUD4, OTULINL, OXCT2, OXSR1, P2RX4, P2RX7, P2RY1, P2RY12, P2RY13, P2RY14, P2RY2, P2RY6, P4HA1, PABPC1, PABPC3, PABPC4, PADI2, PADI4, PAG1, PAK1, PANK2, PAPSS1, PAPSS2, PARVB, PARVG, PCBP1, PCF11, PCYOX1L, PDCL3, PDE4A, PDE4B, PDE4DIP, PDE6H, PDGFB, PDXK, PEA15, PEAK3, PELI1, PELI2, PER1, PF4, PFDN5, PFKFB3, PFKFB4, PFKP, PFN1, PGLS, PGS1, PHACTR1, PHC2, PHF11, PHF19, PHLDA1, PHLDA2, PICALM, PIK3AP1, PIK3CB, PIK3CG, PIK3R5, PIK3R6, PILRA, PIM3, PITPNA, PKM, PKNOX1, PKP2, PLA2G4A, PLA2G7, PLAC8, PLAGL2, PLAU, PLAUR, PLB1, PLBD1, PLCB2, PLD4, PLEK, PLEKHA2, PLEKHB2, PLEKHF2, PLEKHM2, PLEKHO1, PLEKHO2, PLIN2, PLK3, PLSCR1, PLXDC2, PLXNC1, PMAIP1, PMFBP1, PNMT, PNP, PNPLA1, PNPLA6, PNPLA8, PNRC1, PNRC2, POLR1F, POMC, POMP, POU2F2, PPIAL4G, PPIF, PPM1F, PPM1N, PPP1R15A, PPP1R15B, PPP1R17, PPP1R18, PPP2R3C, PPT1, PPY, PRAM1, PRDM8, PREX1, PRKACA, PRKAG2, PRKAR2B, PRKCB, PRKCD, PRKCE, PRMT2IP, PRMT9, PRNP, PROK2, PRR13, PRRG4, PRXL2C, PSAP, PSEN1, PSMA6, PSMB10, PSMB9, PSTPIP1, PSTPIP2, PTAFR, PTCH2, PTEN, PTGER2, PTGER4, PTGIR, PTGS1, PTGS2, PTK2B, PTMA, PTP4A2, PTPN1, PTPN12, PTPN18, PTPN2, PTPN6, PTPRC, PTPRE, PTX3, PYCARD, QKI, QPCT, QSOX1, RAB1A, RAB20, RAB21, RAB24, RAB31, RAB34, RAB39A, RAB3D, RAB7A, RAB7B, RAB8B, RABGEF1, RAC1, RAC2, RACGAP1, RALB, RALGDS, RAP1A, RAP1B, RAP1GAP2, RAP2B, RAPGEF1, RAPGEF2, RARG, RASGEF1A, RASGEF1B, RASGRF1, RASGRP2, RASGRP4, RASSF2, RASSF3, RASSF5, RB1, RBBP8, RBM47, RBPJ, RBX1, RCBTB2, RCC2, RCOR1, RCSD1, RECQL, REEP4, REL, RELB, RELT, REM2, RETN, RGL1, RGS10, RGS18, RGS19, RGS2, RHBDF2, RHOA, RHOG, RHOQ, RILPL2, RIN1, RIN2, RIN3, RIPK2, RIPK3, RIPOR2, RIT1, RLF, RNASE2, RNASE3, RNASE6, RNASEK, RNASET2, RNF122, RNF13, RNF130, RNF135, RNF144B, RNF145, RNF149, RNF166, RNF175, RNF19B, RNH1, RPH3A, RPL17-C18orf32, RPL18A, RPL21, RPL26, RPL28, RPL34, RPS13, RPS15, RPS19, RPS24, RPS3A, RPS6KA1, RPS9, RRAD, RRN3, RSAD2, RSKR, RSL1D1, RTN1, RUFY4, RUMY1, RUMY4, RUNX1, RUNX3, RYBP, S100A10, S100A11, S100A12, S100A2, S100A4, S100A6, S100A7, S100A8, S100A9, S100Z, SAG, SAMD4A, SAMD8, SAMD9, SAMD9L, SAMHD1, SAMSN1, SAP30, SATB1, SCIMP, SCLT1, SDCBP, SDR42E2, SECTM1, SELL, SELPLG, SEMA3C, SEMA4A, SEMA4D, SEMA6B, SERPINB1, SERPINB2, SERPINB8, SERPINB9, SERTAD2, SESTD1, SETDB2, SETSIP, SEZ6L, SFMBT2, SFR1, SFT2D1, SFTPD, SFXN3, SGK1, SGMS2, SGTB, SH2B2, SH2B3, SH2D1B, SH3BGRL3, SH3BP1, SH3BP2, SH3BP5, SH3PXD2B, SH3TC1, SHKBP1, SIDT2, SIGLEC1, SIGLEC10, SIGLEC11, SIGLEC12, SIGLEC14, SIGLEC5, SIGLEC7, SIGLEC9, SIK3, SIPA1L1, SIRPA, SIRPB1, SIRPB2, SIRPD, SIRT1, SKAP2, SKI, SKIL, SLA, SLAMF7, SLAMF8, SLAMF9, SLC11A1, SLC12A6, SLC15A3, SLC16A10, SLC16A3, SLC16A5, SLC16A6, SLC1A3, SLC20A1, SLC22A15, SLC22A16, SLC22A4, SLC24A4, SLC25A19, SLC25A24, SLC25A37, SLC25A51, SLC26A4, SLC2A3, SLC2A6, SLC2A9, SLC30A4-AS1, SLC31A2, SLC35E4, SLC36A1, SLC36A4, SLC37A2, SLC3A2, SLC43A2, SLC46A2, SLC49A3, SLC49A4, SLC4A1, SLC4A8, SLC5A3, SLC66A3, SLC6A6, SLC6A7, SLC7A5, SLC7A7, SLC8A1, SLC8B1, SLC9A9, SLCO4A1, SLFN11, SLIT1, SLPI, SLX1B, SMAP2, SMARCD3, SMCO4, SMCR8, SMIM3, SNAI1, SNAI3, SNAP23, SNAPC1, SNCA, SNN, SNX10, SNX2, SNX20, SNX29, SNX30, SNX8, SOAT1, SOCS3, SOD2, SP110, SPART, SPATA12, SPATC1, SPECC1, SPHK1, SPI1, SPIB, SPINDOC, SPINT2, SPN, SPOPL, SPP1, SPRR2D, SPRR3, SPTLC2, SQOR, SRC, SRGAP1, SRGAP2, SRGAP2B, SRGAP2C, SRGN, SRSF5, SSBP2, SSH2, ST14, ST18, ST3GAL5, ST3GAL6, ST6GALNAC2, ST8SIA4, STAC2, STAC3, STARD3NL, STAT1, STAT5A, STAT6, STK10, STK17B, STK24, STK38L, STX11, STX4, STX7, STXBP2, SULT1A4, SUMO4, SUSD6, SYCP2L, SYK, SYNGR3, SYNJ1, SYT8, TACR2, TAF13, TAF4B, TAFA2, TAGAP, TAMALIN, TANK, TAOK3, TBC1D2, TBC1D8, TBXAS1, TCHH, TCIRG1, TCL1B, TDRD9, TENT4B, TES, TESC, TET2, TET3, TEX14, TFAP2E, TFCP2L1, TFDP1, TFEB, TFEC, TFRC, TGFB1, TGFBI, TGFBR1, TGIF1, TGM1, THAP2, THBD, THBS1, THEMIS2, TIAM1, TICAM1, TIFAB, TIGAR, TIPE2, TLE3, TLE4, TLNRD1, TLR1, TLR2, TLR4, TLR5, TM4SF19, TM6SF1, TMCC3, TMEM106A, TMEM107, TMEM125, TMEM150B, TMEM154, TMEM158, TMEM163, TMEM167A, TMEM170B, TMEM217, TMEM236, TMEM273, TMEM51, TMEM52B, TMEM71, TMEM91, TMIGD3, TMSB10, TNF, TNFAIP2, TNFAIP3, TNFAIP6, TNFAIP8, TNFRSF10B, TNFRSF14, TNFRSF1B, TNFRSF21, TNFRSF8, TNFSF13, TNFSF13B, TNFSF14, TNFSF15, TNIP3, TNNI2, TNNT1, TOR2A, TOR4A, TP53, TPBGL, TPI1, TPK1, TPM3, TPM4, TPP1, TPT1, TRA2B, TRAF1, TRAF3, TRAF3IP3, TRAPPC1, TRAPPC5, TREM1, TREML1, TRH, TRIM22, TRIM25, TRIM38, TRIM58, TRIM69, TRMT1, TRPM2, TRPS1, TRPV6, TSKS, TSPAN14, TSPAN32, TSPO, TTC34, TTC7A, TTYH2, TUBA1B, TUBA1C, TUBB6, TUT7, TXLNB, TYMP, TYROBP, UAP1L1, UBA52, UBAC2, UBALD2, UBASH3B, UBB, UBE2B, UBE2D1, UBE2D3, UBE2E1, UBE2L6, UBE2R2, UBR4, UBTD2, UBXN11, UCN2, UCP2, ULK2, UNC13D, UNC93B1, UPP1, UROC1, USP12, USP15, USP3, USP36, USPL1, UTF1, VAMP5, VAMP8, VAPA, VASP, VAV1, VCAN, VDR, VEGFA, VENTX, VILL, VIM, VIPR1, VPS26C, VPS35, VPS37C, VRK2, VSIR, VSTM1, WARS1, WBP1L, WDFY1, WDFY4, WDR17, WDR26, WSB1, WTAP, WWP2, XKR4, XRCC4, XYLT1, YBX1, YBX3, YWHAH, ZBTB1, ZBTB43, ZBTB7A, ZC3H12A, ZC3H12C, ZC3HAV1, ZDHHC1, ZDHHC20, ZDHHC7, ZEB2, ZFAND2A, ZFAND5, ZFC3H1, ZFP36L1, ZFYVE16, ZG16B, ZGLP1, ZMIZ1, ZNF124, ZNF267, ZNF331, ZNF385A, ZNF391, ZNF467, ZNF469, ZNF697, ZNF703, ZNF763, ZNF804A, ZNF90, ZNG1B, ZP1, ZP3, ZSWIM6, ZYX

Column: Data_Sheet_2.xlsx-Table_S4-Unnamed_6
Caption: (Ishigaki et al., 2020). The details of the two GWAS data are provided in **Supplementary Table 1**  Click here for additional data file
Genes (1582): AANAT, ABCB9, ABCD2, ABHD14A, ABHD3, ACADVL, ACAP1, ACAP3, ACO2, ACOXL, ACSBG1, ACSF3, ACSS1, ACVR1C, ADA, ADA2, ADAM19, ADAM23, ADAM28, ADAMTS15, ADGRE5, ADGRG5, AEN, AGA, AGAP2, AHI1, AHRR, AIM2, AK9, AKAP19, AKAP9, AKNA, ALDH1L2, ALG5, ALKBH5, AMER2, AMPD1, ANAPC5, ANKDD1A, ANKHD1, ANKHD1-EIF4EBP3, ANKLE1, ANKRD12, ANKRD28, ANKRD36, ANKRD36B, ANKRD36C, ANKRD37, ANKRD44, ANKRD53, ANKZF1, ANO9, ANP32B, ANTKMT, ANXA6, AP1S3, AP3M2, APOBEC3B, APOBEC3C, APOBEC3D, APOBEC3F, APOBEC3G, APOBEC3H, AQP10, AQP3, ARCN1, AREG, ARF4, ARF6, ARFGAP3, ARGLU1, ARHGAP11A, ARHGAP11B, ARHGAP15, ARHGAP25, ARHGAP45, ARHGAP9, ARHGEF1, ARID3A, ARID3B, ARID5B, ARL5A, ARMC3, ARRDC5, ARSA, ASCC3, ASH1L, ASPHD2, ATAD3B, ATAD3C, ATAD5, ATF4, ATG13, ATG2A, ATM, ATOSA, ATP11B, ATP13A1, ATP2A3, ATP5F1A, ATP5F1D, ATP8A1, ATP8A2, ATP8B2, ATXN1L, AUP1, AURKB, B2M, B3GALT2, B3GNT9, B4GALT3, B4GALT4, B4GALT7, B9D1, BACH2, BAK1, BANK1, BASP1, BAZ2A, BBC3, BCAS2, BCL11B, BCL2, BCL2L11, BCLAF1, BEND5, BET1L, BFSP2, BHLHE41, BICD1, BIK, BIN2, BIRC3, BIRC5, BLK, BLNK, BMF, BMP6, BORCS5, BORCS8-MEF2B, BRCA2, BRSK1, BRSK2, BSPRY, BTAF1, BTG1, BTG2, BTG3, BTLA, BTN2A1, BTN2A2, BTN3A1, BTN3A2, BUB1, BUB1B, BUD23, C10orf95, C11orf21, C11orf24, C16orf54, C19orf38, C1GALT1, C1QBP, C1orf167, C21orf91, C2CD4C, C2CD4D, C2orf92, CABP7, CACNB1, CALCOCO1, CALU, CAMK4, CAPN10, CARD11, CARD8, CARMIL1, CARMIL2, CARNS1, CASP10, CASP3, CASP8, CATSPERH, CBFA2T3, CBX7, CCDC102A, CCDC110, CCDC112, CCDC134, CCDC136, CCDC144A, CCDC152, CCDC163, CCDC167, CCDC186, CCDC32, CCDC57, CCDC69, CCDC88B, CCDC88C, CCDC97, CCL25, CCNB1, CCNC, CCND2, CCND3, CCNDBP1, CCNH, CCNL2, CCPG1, CCR10, CCR2, CCR3, CCR4, CCR6, CCR7, CD180, CD19, CD247, CD27, CD320, CD37, CD38, CD3E, CD3G, CD48, CD5, CD52, CD55, CD6, CD69, CD70, CD79A, CD79B, CD96, CDC25B, CDC42SE2, CDCA3, CDCA8, CDK14, CDK6, CDKN1B, CDKN2AIP, CDKN2C, CDNF, CDR2, CDRT4, CDX2, CEACAM21, CENPC, CENPK, CENPM, CENPT, CEP128, CEP135, CEP152, CEP83, CEP97, CERCAM, CES4A, CFAP119, CFAP126, CFAP45, CFAP54, CFAP65, CFAP74, CFLAR, CHAC2, CHD2, CHD7, CHFR, CHID1, CHIT1, CHODL, CHPF, CHPF2, CHRNA1, CHST11, CHST12, CHST15, CHST2, CIBAR2, CIMAP1B, CIP2A, CITED2, CKAP2, CLCC1, CLEC1B, CLEC2D, CLEC4G, CLINT1, CLK4, CLMB, CLMP, CLPP, CLPTM1L, CMTM1, CMTM7, CNBD2, CNKSR1, CNOT6L, COBLL1, COL24A1, COL4A3, COL4A4, COL9A3, COLGALT2, COMP, COPE, CORO1A, CORO6, CORO7, COX18, CPA3, CPA5, CPNE5, CR2, CRACR2A, CRACR2B, CREB3L2, CREBZF, CRELD2, CRHR1, CRIP1, CRTC3, CRYBA4, CRYBB1, CSGALNACT1, CSPG5, CTBS, CTC1, CTDNEP1, CTF1, CXCL17, CXCR4, CXCR5, CYBA, CYBC1, CYFIP2, CYLD, CYSRT1, CYTH4, CYTIP, DAD1, DAPP1, DCAF16, DCC, DCPS, DDHD2, DDIAS, DDOST, DDX11, DDX17, DDX24, DDX39A, DEDD2, DEF6, DEF8, DENND1B, DENND1C, DENND3, DENND5B, DENND6B, DEPDC1, DERL1, DERL2, DERL3, DGKA, DGKD, DIPK1A, DLGAP5, DNAAF1, DNAH8, DNAJB11, DNAJB9, DNAJC1, DNAJC10, DNAJC18, DNAJC24, DNAJC3, DNAJC4, DNM2, DNTT, DOCK8, DOK3, DOP1B, DPEP1, DPF2, DPF3, DPP7, DQX1, DRAXIN, DRC2, DRICH1, DUSP22, DUSP26, DUSP28, DUSP4, DUSP5, E2F2, E2F5, E2F8, EAF2, EARS2, EBAG9, EDEM1, EDEM2, EED, EEF1A1, EEF1AKMT2, EEF1B2, EEF1D, EEF1G, EEF2, EFHC1, EHD3, EHMT1, EIF2A, EIF2AK3, EIF2AK4, EIF3A, EIF3F, EIF3L, EIF4B, EIF5, EIF5A, EIF5B, ELF1, ELL, ELOVL4, EMB, EMC7, EML2, EML5, EMP3, EMSY, ENAM, ENTPD4, ENTPD7, EPB42, ERAP2, ERC1, ERFE, ERGIC2, ERGIC3, ERLEC1, ERMN, ERN1, ERO1B, ERV3-1, ESR2, ETS1, EVI2B, EXOG, EXOSC1, EZR, FA2H, FAABTP, FAHD2B, FAM117A, FAM174A, FAM184B, FAM3C, FAM78A, FANCA, FAR2, FAU, FBH1, FBL, FBXL16, FBXL8, FBXO16, FBXO32, FBXO41, FBXW7, FBXW8, FCN3, FCRL1, FCRL2, FCRL5, FCRLA, FDX1, FGD3, FGF22, FGFR1OP2, FICD, FKBP11, FKBP14, FKBP2, FLT3LG, FMNL1, FNBP1, FNBP4, FNDC3A, FNDC3B, FSD1, FUT8, FXYD7, G3BP2, GAB1, GABPB1, GALNT2, GAP43, GATA3, GCC2, GCSAM, GFI1, GFPT2, GHRHR, GHRL, GIGYF2, GIPR, GLCCI1, GLG1, GLRX, GLS, GMDS, GMPPA, GMPPB, GNB3, GNG7, GNL3, GOLGA7B, GOLGA8A, GOLGA8B, GOLGB1, GOLT1B, GORASP2, GOSR2, GPBP1, GPHA2, GPR171, GPR18, GPR19, GPR68, GPRC5D, GPX7, GRAP2, GRB2, GRIK4, GRIN2C, GRK6, GRWD1, GSTM2, GSTP1, GTF2A1, GTF2B, GTF2E2, GTF3A, GTPBP1, GTSE1, GYPC, GZMM, H1-10, H1-2, H1-3, H1-4, H1-5, H2AC11, H2AC12, H2AC13, H2AC14, H2AC16, H2AC18, H2AC19, H2AC25, H2AC4, H2AC6, H2AC8, H2AZ1, H2AZ2, H2BC11, H2BC14, H2BC15, H2BC18, H2BC21, H2BC26, H2BC3, H2BC5, H2BC9, H3C10, H3C11, H3C12, H3C7, H3C8, H4C16, H4C2, H4C3, H4C5, H4C8, HAGHL, HASPIN, HAUS3, HAX1, HBA1, HBA2, HBB, HBD, HBG2, HDLBP, HELB, HEMGN, HERPUD1, HERPUD2, HID1, HINFP, HLA-B, HLA-C, HLA-DOB, HLA-F, HM13, HMCES, HMGA1, HMGB1, HMGN4, HMMR, HNRNPUL1, HOPX, HOXA11, HOXA6, HOXB2, HOXC6, HSH2D, HSP90B1, HSPA13, HSPA5, HTR3A, ICAM2, ICAM3, IDH2, IFI27L1, IFI27L2, IFIT1B, IFNAR1, IFNAR2, IFNLR1, IFT57, IGL, IGLL1, IGLL5, IKBIP, IKZF1, IKZF3, IL10RA, IL12A, IL12RB1, IL15, IL16, IL17D, IL2, IL21R, IL23R, IL26, IL27RA, IL5RA, IL7R, ILF3, INCENP, INPP4A, INPP5D, INSL3, INSL4, INTS13, IP6K1, IPCEF1, IQCB1, IRAG2, IRF1, IRF4, IRF7, IRF9, ISCU, ISG20, ISL2, ITFG1, ITFG2, ITGA2B, ITGA4, ITGA8, ITGAE, ITGB7, ITK, ITM2C, ITPR3, ITPRIPL1, IZUMO4, JAK3, JCHAIN, JHY, JMY, JPH3, JSRP1, KARS1, KAT6B, KATNB1, KCNA2, KCNA3, KCNAB3, KCNIP2, KCNK12, KCNK15, KCNK6, KCNN3, KCNQ5, KDELR1, KDELR2, KDM4B, KHDC1, KIAA0040, KIF14, KIF19, KIF20B, KIF21B, KIF2A, KIF3C, KIF5C, KISS1R, KIT, KIZ, KLF13, KLF3, KLHDC4, KLHDC7B, KLHL14, KLHL6, KLK1, KLK2, KLRB1, KLRG1, KMT2A, KMT2E, KNTC1, KRT10, KRT81, KRT86, LAMP5, LARP1B, LAX1, LCK, LCN8, LCORL, LCTL, LDHB, LEF1, LEFTY2, LEMD3, LEPROTL1, LHFPL4, LIG1, LIMD2, LIPE, LMAN1, LMAN2, LMF1, LMTK3, LOC102724971, LPAR2, LPCAT4, LPIN1, LRP10, LRP2BP, LRP8, LRPAP1, LRR1, LRRC37A2, LRRC4C, LRRC59, LRRC8C, LRRK1, LRWD1, LSP1, LTA, LTB, LTK, LY9, MACC1, MADCAM1, MAJIN, MAL, MALT1, MAN1A1, MAN1A2, MAN2B1, MANEA, MANF, MAP2K7, MAP3K9, MAP4K1, MAP4K2, MAPK13, MAPK1IP1L, MARK3, MB21D2, MBD5, MBNL2, MBTPS1, MC4R, MCEE, MCL1, MCPH1, MCTP2, MDM2, MDM4, MED17, MED25, MED26, MED30, MEF2C, MEI1, METTL16, METTL4, METTL8, METTL9, MFAP3, MFNG, MGAT2, MGAT3, MIEF1, MIS18BP1, MIXL1, MKI67, MLEC, MLKL, MLLT3, MMP25, MOBP, MOGS, MORN3, MOXD1, MPG, MPHOSPH8, MPP2, MPZL3, MRI1, MRPS31, MRPS34, MS4A1, MSC, MSI2, MSLN, MTDH, MTERF4, MTRFR, MXD3, MYADM, MYBL1, MYBL2, MYCBP2, MYDGF, MYF6, MYL4, MYO1G, MZB1, MZF1, MZT2A, MZT2B, N4BP2, N4BP2L2, N4BP3, NANS, NAP1L4, NCF1, NCLN, NCOA3, NCOR1, NCOR2, NCR3, NDC80, NDEL1, NDOR1, NECAP1, NEK2, NELL2, NFKB2, NGLY1, NIBAN3, NIPA2, NIPAL3, NLRC3, NLRP7, NME1, NME8, NOA1, NOC3L, NOMO1, NOMO2, NOMO3, NOP53, NPAS1, NPAT, NPHP4, NPIPB11, NPRL2, NPY, NRDC, NSD1, NSD3, NSG1, NSMCE3, NT5C3A, NTNG1, NUAK2, NUCB2, NUDT18, NUDT4, NUGGC, NUP210, NUS1, NXPE3, OAZ1, OBP2A, ODC1, ODF2L, OGFOD3, OIP5, OIT3, ORAI2, ORMDL3, OS9, OSBPL10, OST4, OSTC, OXCT1, OXCT2, OXR1, P2RX1, P2RX5, PAFAH1B1, PAQR6, PARD6A, PARM1, PARP1, PARP15, PARPBP, PASK, PATL2, PAX5, PBX4, PBXIP1, PCED1B, PCGF5, PCNT, PDE4B, PDE4D, PDIA2, PDIA6, PDK1, PDXK, PDZRN4, PECAM1, PELI1, PGM3, PHF1, PHF19, PHIP, PHTF1, PHYKPL, PIF1, PIGK, PIK3CG, PIK3R5, PIM1, PIMREG, PIP5K1B, PIP5KL1, PKHD1L1, PKMYT1, PLAAT1, PLAAT2, PLCG2, PLCL2, PLD4, PLEKHN1, PLK1, PLPP5, PM20D1, PMEPA1, PNISR, PNKP, PNMT, PNOC, POLH, POLQ, POLR2J2, POLR3D, POLR3E, POMC, POU2AF1, POU2F2, POU3F1, PPCDC, PPIB, PPM1K, PPOX, PPP1CC, PPP1R14D, PPP1R16B, PPP1R2, PPP2R5C, PPP3CC, PRCD, PRDM1, PRDM15, PRDM2, PRDM5, PRDM8, PREB, PRELID1, PRKCQ, PRKD2, PRKD3, PRMT1, PROK2, PRPF8, PRPSAP2, PRR7, PRRT2, PRSS16, PRSS21, PSG9, PSMB6, PSMB8, PSME2, PTCH2, PTGDR2, PTGER2, PTGER4, PTK2B, PTPN1, PTPN13, PTPN2, PTPN4, PTPN7, PTPRCAP, PTTG1, PVRIG, PYCR1, QPCT, QPCTL, R3HDM4, RAB2B, RAB30, RAB36, RAB3D, RAB3GAP1, RAB8A, RABAC1, RABEP2, RABL6, RAC2, RACK1, RAD17, RAD54L, RAD9A, RALGPS2, RALY, RAPGEF1, RASA2, RASAL3, RASGRP1, RASGRP3, RASSF1, RASSF5, RASSF6, RAVER1, RBBP6, RBM33, RBM38, RBM39, RBM4, RBM48, RBM6, RCAN3, RCSD1, REC8, REEP5, RELB, RESF1, RGCC, RGS1, RGS13, RHBDD1, RHCE, RHEX, RHOF, RHOH, RIC3, RICTOR, RINL, RINT1, RIPOR2, RIPOR3, RLN2, RNF125, RNF126, RNF139, RNFT2, RNGTT, RORA, RORB, RPL10A, RPL11, RPL13, RPL13A, RPL14, RPL15, RPL17, RPL18, RPL18A, RPL19, RPL21, RPL22L1, RPL23A, RPL24, RPL26, RPL27, RPL27A, RPL3, RPL31, RPL32, RPL34, RPL35, RPL35A, RPL36, RPL36AL, RPL4, RPL41, RPL5, RPL6, RPL7, RPL7A, RPL9, RPLP0, RPLP1, RPLP2, RPN1, RPN2, RPS10, RPS11, RPS12, RPS13, RPS14, RPS15, RPS15A, RPS16, RPS17, RPS18, RPS19, RPS2, RPS24, RPS25, RPS27, RPS27A, RPS28, RPS29, RPS3, RPS3A, RPS5, RPS6, RPS6KA5, RPS6KB2, RPS7, RPS8, RPSA, RRBP1, RSL24D1, RSPH4A, RSRP1, RUBCN, RUNX2, RUNX3, RUSF1, S100A2, S100Z, S1PR4, SAFB2, SAMD10, SAMD3, SAMD9L, SAR1B, SARAF, SCAPER, SCFD1, SCML4, SCN2A, SCN3A, SCN7A, SCNN1B, SDE2, SDF2L1, SDF4, SDR42E2, SEC11C, SEC13, SEC14L1, SEC24A, SEC24D, SEC31B, SEC61A1, SEC61B, SEC61G, SEC62, SEC63, SEL1L, SEL1L3, SELENOK, SELENOS, SELENOT, SELL, SELPLG, SEMA4A, SERINC4, SERP1, SETDB2, SF1, SFMBT2, SFTA2, SGSM3, SH2D1B, SH2D3A, SH3GLB2, SH3TC2, SHCBP1, SHISA2, SHISA8, SHISAL2A, SHLD1, SIL1, SINHCAF, SIT1, SLAMF1, SLAMF6, SLAMF7, SLC10A7, SLC14A1, SLC15A2, SLC17A9, SLC18A2, SLC1A4, SLC1A5, SLC25A12, SLC25A36, SLC25A42, SLC25A45, SLC2A11, SLC35E2B, SLC35F2, SLC37A1, SLC38A1, SLC38A10, SLC39A7, SLC3A2, SLC44A1, SLC4A1, SLC4A10, SLC52A2, SLC67A2, SLC71A1, SLC7A1, SLC7A5, SLC7A6, SLCO5A1, SLFN12L, SLFN13, SMAD7, SMAP2, SMARCA2, SMARCB1, SMC4, SMCHD1, SMDT1, SMG6, SMIM5, SMPD3, SMPDL3B, SNAI3, SND1, SNRNP70, SNRPN, SNU13, SNX20, SOCS1, SP140, SP140L, SP6, SPAG4, SPATS2, SPCS1, SPCS2, SPCS3, SPICE1, SPINK2, SPNS3, SPOCK2, SPRR2A, SPRR3, SPTY2D1, SRM, SRP19, SRP54, SRP68, SRP72, SRPRA, SRPRB, SRRM2, SRSF2, SRSF8, SRSF9, SSPN, SSR1, SSR2, SSR3, ST6GAL1, ST6GALNAC4, ST8SIA1, ST8SIA4, STAG3, STAP1, STARD5, STARD7, STAT4, STIM2, STK17A, STK17B, STK4, STMN3, STRBP, STT3A, STT3B, STX5, SUB1, SYCE1L, SYK, SYNE1, SYNE2, SYNE3, SYNGR1, SYNGR3, SYNRG, SYTL1, SYTL3, SYVN1, TAF4B, TAF5, TAFA1, TAFA5, TAGAP, TAP1, TAPBP, TAPBPL, TARS3, TAS1R3, TBC1D10C, TBCC, TBCEL, TBL2, TBX21, TC2N, TCF19, TCF25, TCF3, TCF7, TCIRG1, TCN1, TCP11L2, TECPR2, TECR, TEKT4, TENT5C, TERF2IP, TESPA1, TEX14, TEX9, TFAP2E, TFEB, TGFB1, TGIF2, THADA, THAP11, THEMIS, THEMIS2, TIAM2, TICRR, TIFA, TIMM23B, TLE4, TLL2, TLR10, TLR6, TM9SF1, TMC6, TMC8, TMCC2, TMED10, TMED2, TMED3, TMED4, TMED9, TMEM107, TMEM120B, TMEM125, TMEM151A, TMEM154, TMEM156, TMEM165, TMEM184B, TMEM208, TMEM214, TMEM243, TMEM258, TMEM39A, TMEM52B, TMF1, TMIGD2, TNFRSF13B, TNFRSF13C, TNFRSF17, TNFRSF25, TNFSF8, TNNC2, TNRC6B, TOGARAM1, TOP1, TOP6BL, TOR3A, TOX, TP53INP1, TP73, TPD52, TPRG1, TPSAB1, TPSB2, TPST2, TPT1, TRABD, TRABD2A, TRADD, TRAF3, TRAF3IP3, TRAF6, TRAM1, TRAM2, TRANK1, TRAT1, TRERF1, TRIB1, TRIM52, TRIM61, TRIM73, TRIP13, TRPV3, TSC22D4, TSHR, TSLIG3A, TSLIG3B, TSNAXIP1, TSPAN32, TSPAN5, TTC21A, TTC3, TTC7A, TTK, TTN, TUBA4A, TUT4, TVP23B, TVP23C, TXK, TXLNB, TXNDC11, TXNDC15, TXNDC5, U2AF1L4, UAP1, UBA5, UBALD2, UBASH3A, UBE2D2, UBE2G1, UBE2H, UBE2J1, UBE2QL1, UBE2S, UBR2, UBXN4, UFC1, UFM1, UFSP2, UMAD1, UNC13D, UNKL, UPF2, UQCRH, USP10, USP3, USP48, VAMP1, VAMP2, VAT1L, VCP, VCPKMT, VMAC, VOPP1, VPREB3, VPS36, VPS37B, VPS51, VSIG8, WDR33, WDR62, WDR64, WDR74, WDR86, WFS1, WIPF1, WIPI1, WNT10A, WNT7A, WRN, XBP1, XCR1, XKR6, XKR8, XRN1, YDJC, YIPF2, YIPF5, YKT6, YPEL3, YPEL5, YTHDC1, ZAP70, ZBED6, ZBP1, ZBTB24, ZBTB25, ZBTB32, ZBTB38, ZBTB40, ZDBF2, ZFAT, ZFC3H1, ZFP3, ZFP36L2, ZFP62, ZGRF1, ZNF114, ZNF14, ZNF215, ZNF222, ZNF224, ZNF233, ZNF253, ZNF296, ZNF350, ZNF37A, ZNF394, ZNF430, ZNF526, ZNF556, ZNF580, ZNF586, ZNF594, ZNF619, ZNF671, ZNF688, ZNF695, ZNF70, ZNF706, ZNF724, ZNF729, ZNF791, ZNF821, ZNF827, ZNF831, ZNF841, ZNF860, ZNF92, ZNG1B, ZNG1E, ZNRD2, ZNRF3
